Paper: PMC9010469
Source: Rummagene, which extracts columns of genes from supplementary tables. Genes are given as human symbols even where the study used another organism, and not in the table's order.

Column: Table_6.xls-Hoja1-Unnamed_3
Caption: Click here for additional data file
Genes (1400): ANO1, GPLD1, EXOSC2, SLITRK1, PGAP1, RPS6KA3, LCORL, ATP2B1, IGF2BP2, PLSCR5, NCOA2, GOLGA1, ENAH, AASS, ZFP1, ABHD18, CHIC1, CBX7, PPP3CB, SPRING1, PARP11, PAWR, UGT8, ZDHHC7, MARCHF6, ZNF329, ATXN3, MDH1B, IFT57, ADARB2, PLEKHA3, NEGR1, SRGAP1, NLN, TNFAIP6, VMA22, ZNF136, MCC, ENSA, UBL3, LRBA, RASSF2, ETNK1, EVX1, METAP1, DHX29, PDXDC1, TNF, CDC14B, RBM46, ZBTB2, HEY2, ZNF426, IRS1, PPARA, PPP3R1, MAB21L3, PI4K2B, C2CD5, LRP2BP, SH3BGRL2, GID4, TRPM3, HMBS, PDE3A, RAD54B, NOVA1, BEX2, MAP10, MIA2, WNK1, ANTXR1, INPP5A, RNF217, AASDHPPT, TBC1D14, KLHL5, PNMA2, IPO8, CREB3, ARMC8, CFAP161, GPSM1, GPBP1, SRSF10, KHDC1, TTF1, LMO1, ADAMTS18, ZFHX4, NPAT, ASIC1, TMEM196, ZFP36L1, POLI, SLC16A6, PATL1, GALNT3, KLF15, NAPB, ZNF699, TRIM2, LRRN1, STS, CEP97, GIGYF1, MYH15, RPL28, RANGAP1, PRR27, MTMR12, NR2C2, ASAH2B, HIPK3, USP9X, SPTLC1, F2R, SLITRK2, GOLGA6L10, AP1G1, CTDSPL, TAF5L, IL25, TMEM165, PLAU, KLHL15, EYS, MUC22, QSER1, CDS1, ZNRF2, PCSK1, TRIM64B, ZNF844, VKORC1L1, CHURC1, SLC2A3, DDX20, HAUS6, PLAG1, KCNA4, SPAG1, B3GNT5, AP1AR, SPP1, PDE11A, SECISBP2, PALM2AKAP2, BHLHE40, SLC7A11, ZDHHC3, MYCBP2, TMLHE, OSBPL2, RNF182, KMT2C, ST8SIA4, LCLAT1, WASL, HSPA5, IPPK, PVR, REL, G3BP2, LMO3, ADAMTSL1, EEIG1, TIA1, GRIK2, FUT9, TBL1XR1, MAP4K4, NUDT12, SESN3, SNAI2, CALM1, USP8, WDR37, BCLAF1, SENP2, BCL11A, OTUD4, CNR1, CCDC126, TMEM45A, SLC35G2, FOXP1, PIK3C2A, LIN28A, UBE3C, ATL1, CNKSR3, SGK3, GTF2E1, TBC1D9, MEGF10, GTPBP3, DORIP1, LARP4, SOX6, THRB, KLHL2, ARMH4, BRAP, TBCEL, MSANTD3-TMEFF1, DDX5, MEGF11, ZKSCAN3, GALNT4, HEATR3, TM9SF3, LRRC8D, KRTAP4-5, RNF8, ATP2B2, TCF7L2, NMNAT2, PCDHA9, TOM1L1, MCTS1, DMXL2, ZFP62, PHF3, MAP1B, ADGRF5, NSUN7, ACTR2, MYO1E, SLITRK4, CEP120, DCBLD2, LPP, UBE2D1, CLASP1, SCOC, CLTRN, EMSY, TANC2, MMP7, TAF9B, LONRF1, KLF6, MAGI3, GPCPD1, DCN, KCTD3, GPX8, NOTCH2, ARHGEF3, RALGAPA2, EN1, TENT4B, ZNF704, TUBB, PCDHAC2, MIER3, TSC22D2, DENND5B, ATP8B1, ILDR2, TNK1, POMC, SEL1L, PRDX3, ZNF14, CNTN4, IGDCC3, ATF1, TMEM9B, WDR33, DNAJA4, HIPK2, KCNG3, SIK3, ZSWIM2, ZNF674, SMAP1, ARF6, CDK8, ADGRG6, HRH1, VCAN, TOGARAM1, OR51E1, ZNF470, EIF2AK1, SEC24A, PPP1R2, MED26, PLCL2, PROSER1, EPHA5, ADAM11, DCLK1, VBP1, CRPPA, ELAPOR2, MAP3K9, PTPRE, BAG4, GOLGA7B, RNF169, RBM47, CNOT2, JARID2, CD4, MAEA, G2E3, ERO1A, INO80, COQ2, PCDHA4, NDUFB8, BCL2L11, SYNPO2, POM121, LRP2, IPMK, PDPK1, CECR2, RLIM, FOS, HIC2, PDCD4, BEND3, RBBP7, GTF2H1, MEX3B, CNTNAP2, NUS1, FHIP1A, NKX3-2, HOXC8, PSG3, ZNF563, ZNF559, ZEB2, DARS1, PRKN, FKTN, FGD4, RASSF1, CD46, MINK1, FNDC3A, FAM135A, CD302, RYR3, HDAC9, MAP7D2, ERLIN2, CLMN, LAMA1, SPTY2D1, ZNF181, ZNF597, PRKAR2A, CHMP1B, OSBPL3, RAN, DLG2, RNF6, PURG, IMPG1, TBC1D1, GOLGA8K, FBXO34, YOD1, TCFL5, MAP3K10, MYBL1, PHTF2, HLF, POLQ, ATG5, ESR1, DGKB, FMR1, POLR3G, SIPA1L2, BRD1, AKIRIN2, PHACTR4, NAAA, MIP, KITLG, PTPDC1, BMP2K, SYNPR, ARFGEF3, SMCO1, HERC3, DIP2B, CPOX, RAB3IP, TENT5A, NR3C1, UBE2D3, PLA2G4A, TNFSF4, DMRT3, IKZF5, POU2F1, SCD, ACYP1, DOCK4, EPHA4, PDE5A, CPEB4, ARHGEF12, RGPD8, LIN7A, PRTG, ZNF823, SIX2, CNTNAP3, MAPK1IP1L, PUM1, PCDHA13, PPM1A, APOO, TNFSF10, DIP2C, RMND5A, MUC7, LHX6, CA13, PTBP3, ITSN1, ZNF217, PAX5, ZC3H6, FNDC3B, ZNF568, MED20, SERTAD2, TMEM131, LCTL, COPS2, DEK, DMTN, ZNF121, PCDHA11, TCERG1, MIDEAS, PAM, THOC7, CBLL1, LUZP1, BOLL, ZMYM1, WDR82, BMP3, ZNF571, ANKRD13C, AFG3L2, FOXK1, PROM2, CERS3, ATP11C, PLCXD3, RAD21, ACSL4, TBPL1, NACC2, ARSJ, TNFAIP1, LEFTY2, SLC24A3, GOLGA6L9, ZNF441, PHLDA1, TXNDC15, MSI2, SRPK2, DISC1, RBIS, TTBK1, NR4A3, PLXNC1, RAB3GAP1, CAPRIN2, AMER2, ARRDC4, HOXB4, FBN2, TSEN34, EPB41L3, KMT2A, LPCAT1, SLC26A4, CTNNA1, MPP7, LNPK, CDON, EXOC5, CPSF6, ALG13, MORC3, CDC5L, B3GALT5, VCPIP1, RGPD5, DNAJC13, TGFBR1, MAPK1, RGS22, MYH10, ANKEF1, CCNK, GSE1, GPAM, PODXL, RPS6KB1, OSBPL8, HLTF, PIAS1, PCDHA7, ZNF527, LIMCH1, ZNF37A, ATP1B1, RNF144B, DUSP22, NDUFAF4, METAP2, RAP1B, CAMKK1, BCL2, SLC5A9, SERTM1, ADCY9, CAPS2, PCDHA5, PHOX2B, MAGOHB, ZNF124, TMEM94, H3-3B, DPPA3, ESM1, ABTB2, IFT38, GPATCH2L, GREM1, PPP1R3B, MBOAT2, ETFBKMT, SLC35A3, IPO7, ADAM28, DSE, MICU3, EVI2A, ZBTB43, PRR20C, LCOR, PABIR2, NFIB, TRIM64, ZNF655, EPC2, PPM1B, MYNN, ADGRB3, CTTNBP2NL, SRSF7, RRP15, SIN3B, STC1, GOLGA8B, PLG, STXBP5, RSPO2, WSCD2, KCNH1, ACAP2, GHITM, EIF4A2, PCDHA6, EGR3, RIN2, GATM, GNB4, EBF3, CLIP1, KIAA1549L, DDX60L, LYRM1, DOCK7, E2F7, LEPROT, RAB3C, YTHDC2, DERL1, RCOR1, ATXN7, VAMP1, RORA, ITGA3, KCNA1, MFAP3L, TMED4, SLC7A2, KIAA1217, IFT80, FHDC1, KRABD4, GABRA4, USP33, PSG11, CSF2RB, BACH2, PALS1, BIRC6, SSX2IP, VHL, GFPT1, KCNK10, CAMSAP2, TBC1D24, NPEPPS, MRPL13, BAZ2B, GPD1L, CCNDBP1, ZBTB41, TGIF2, PGRMC2, TNRC6B, TNFRSF11B, PHIP, HECA, RNF170, GATA6, DNAJC21, ERMAP, TOR1AIP2, PCDH19, SAMHD1, KANK1, TBL1X, IQCJ-SCHIP1, NLK, DEPTOR, CHD7, TPRX1, MMP14, WASHC5, SLC26A9, EFS, L1CAM, TMEM87A, PIK3R3, VPS41, SOAT1, CDKN3, PCDHA1, ABTB3, NMT2, NELFA, SELENOT, TGFBR2, ACVR2A, PLPP3, MGAT2, PRKG1, EMB, OR51E2, RLIG1, RECK, CD2AP, NIPBL, P3R3URF-PIK3R3, ZBTB4, H2AZ2, TMEM26, ENDOD1, PHC3, CNTNAP3B, TMEM123, SOWAHA, PTPN4, SS18L1, PRICKLE2, ARL3, PCDHA12, ZNF420, KCNQ5, INPP5E, ZNF468, ST6GALNAC3, PPP1R12B, IGSF11, C1orf52, KIF1B, ELAVL4, ZFAND4, ZNF584, C12orf56, ACVR2B, ACAD8, ZNF382, KLHL29, PRRC2C, KCNV1, TFRC, RLF, PROX1, CDX2, GUCY1A2, CALB1, MID2, NFATC2, TTC39B, CREBRF, GPD2, ZSCAN23, BBIP1, ID4, ZNF709, LMAN1, FBXO33, KDM5A, GLIS3, ST8SIA3, RNF41, PDGFRA, USP15, ANKRD44, RIMKLB, AIRIM, RASSF8, TRPC6, KCTD10, IL1A, UNC80, DCLK3, SLC35E1, CREBZF, KDELR3, RNMT, MYO15A, STIM2, RGPD4, IQGAP2, SEMA4G, ZFP91, ATL3, BANK1, PSMF1, GTSE1, RNF145, KCTD12, ZNF266, PNRC2, DZANK1, SH2B3, SLC25A36, AFTPH, CRISPLD1, ITGB8, TTC39A, NCALD, ZNF479, TLL1, ZBTB7A, MAP1A, RALGAPB, FSD1L, CCAR1, AGFG1, PRDM4, EEIG2, ECT2L, MOSPD2, LIN28B, LMBRD2, DRAM1, MAP2K1, ETS1, RAPGEF4, IKBIP, ZFP14, YTHDF3, YIPF4, SEC24C, AP1S3, LEMD3, CCDC88C, RAD23B, ZNF773, MAP3K3, RAB18, CUL5, BLOC1S6, MKNK2, PRELID2, WNT16, MITF, LGALSL, NAA50, PBX3, CUL3, QKI, FBXL17, NUDT19, PRR20E, PSMC2, SPRY4, SALL4, SYT16, CNTN1, PTGER3, LRRC32, ZNF101, GPRIN3, PCDHA10, OGFRL1, ATP2B3, ATM, RNLS, SMC6, MARK1, ABHD13, ZNF20, SS18L2, SLAIN2, GRIA3, ADCY1, PPP2R3A, PAXBP1, CBLB, PKNOX2, KPNA1, UBP1, SLC25A24, NEXMIF, ZDHHC17, TMEM47, TAOK1, CDC73, GPR26, TRAK1, NEK7, PRDM5, PTPN22, SRGAP2, PF4V1, YWHAB, PTEN, HEPHL1, CPD, DUSP6, CDYL, ITGA6, TMEM106B, STAU1, ZNF44, KPNA4, GNAQ, GAPVD1, PAPOLG, BBS7, DUSP5, TET2, OSBPL11, GRM5, WSB1, ZBTB34, SLC7A1, CEBPG, ZNF345, GJB6, ASPN, SERPINE1, MPZL3, GRK2, OTUD1, VPS36, WASF1, DGKH, SLC25A25, GRM1, ZNF664, HOXD1, RNF115, ATP6V1C2, PLEKHJ1, RPS6KA6, C8orf44-SGK3, HYOU1, ZNF780A, MAGEA4, MIGA2, PHLPP2, FSBP, MTFR1, RAB8B, TAB3, SYNCRIP, IL2, HYAL4, ZNF800, ZNF514, KAT2B, ADO, HSP90B1, PHF20L1, TMEM14A, PRKAG2, HOXA11, FAT3, CCP110, TARDBP, ZNF449, SLC38A11, SLC12A5, TGFBI, RNF13, PSRC1, DLK2, SLC16A7, NCR2, ZFAND6, PPP2R5E, PSG5, YLPM1, DIDO1, CRNKL1, INPP4A, CAMK2D, PEAK1, CDC40, TRNP1, VANGL1, CTIF, FIGN, S1PR1, PPP1CB, PPFIA1, SETX, CALR, NWD2, DUSP10, FAM3C, SFMBT1, NAP1L1, ACER3, CNTNAP4, TXNDC12, BRWD1, CDH8, LOC728392, IPO5, DDX3X, TNPO1, OSBPL6, DNAJC5, OTOGL, YWHAG, TM9SF4, ATP2A2, CREB1, ATP8A1, ATMIN, LRRFIP1, ONECUT2, OXGR1, TMEM64, PTGR3, TMEM132B, GSKIP, MEGF9, ASXL3, ZNF850, RNF34, ENTPD6, TAFA2, NAA15, KIAA0825, CHCHD7, FHIP1B, TESMIN, MTF2, DOCK10, MTX3, MKLN1, DDX3Y, ERAP2, FNIP2, MBNL1, HAO1, ZNF302, PCDHAC1, CDC20B, AKT3, ZIC3, AGT, GPR22, SPIRE1, STXBP6, ACAN, ABI3BP, NEURL1B, ADRA1A, TRDMT1, LSAMP, VPS13B, LTBP2, TNS1, C6orf89, CCN1, AAK1, SLC10A7, NOG, SIRT1, GATC, ZNF799, NAB1, EPB41, GPR83, CLUH, SPAG9, LOX, B3GALT1, PSG9, DPY19L1, CMPK2, TBC1D4, GOLGA8M, CRYBG3, ACSL1, PUDP, AKAP6, WIF1, NFAT5, CDCA4, SNX5, GPATCH11, NUFIP1, KIF3B, CDKN2AIP, MED8, ZNF586, PNISR, TAB2, SNAP25, DNAH8, TGFBRAP1, IRS2, PRH2, INO80D, ZNF780B, GP5, SACM1L, SLA, SLC4A8, PTBP2, SLC2A14, MAMDC2, PDIK1L, CALCR, GABRA1, CCNJ, ZNF443, ZC3HAV1, TCAIM, HSD3B1, SEMA4C, HCN2, CCL8, TRIM71, USP46, GOLGA8H, SCAMP2, RFC1, CLOCK, SYNC, GLCCI1, PER2, FOXD3, NBEA, GOLGA8N, ASPH, DSC3, ACVR1C, PARM1, IL22RA2, ADAMTS6, PSPC1, JADE2, CLVS1, ZNF326, KLF7, TIMP3, NUCKS1, MLXIP, AHCTF1, MTMR1, LIFR, BAG2, RALA, PDZD11, TMEFF1, PRR20A, SORD, MTPN, CCNQ, PAX9, VIP, LIG4, KICS2, TADA2B, SLC35F3, CARD11, RNF183, ZNF83, GCC2, SSB, NRXN1, ITPRID2, PRKCD, N4BP2, PAFAH1B1, GOLGA8O, XPO7, E2F5, NAALADL2, TMEM87B, ZNF814, EYA3, TULP4, PSAP, MELK, HIPK1, COXFA4L3, MGA, SLC19A2, ST6GALNAC5, RFX3, MTMR9, CACNA2D2, FMNL2, RORB, JCAD, IFT81, PPP1R9A, SCHIP1, AFF1, PURB, ZNF440, ZNF439, CDC42BPA, SULT1C2, GOLGA8R, TUB, CCDC117, DNAJC7, KIF3A, ZNF562, CARF, ZNF544, RIOX2, CDKL5, AFAP1, PGM2L1, FHAD1, RNF19A, AQP4, CD69, ZFP90, CAMTA2, CAND1, NR1D2, GRK6, GRIK3, GOLGA8J, WTAP, FDFT1, AR, AKAP5, MB21D2, WDR72, CARM1, MTMR6, KCNJ10, REPS2, POC1B-GALNT4, PAFAH1B2, CNKSR2, NMBR, NSG1, FASTKD1, PPP1R3C, ZNF154, SPECC1L, BOD1L1, ACSL6, RAB30, PAK5, FLT1, CBFA2T3, ADM, DDIT4, DYNC2H1, ZNF550, PER3, ZNF140, FAM13B, REST, ZNF189, MFSD6, ANP32A, CAPRIN1, CPNE2, NTRK2, RASEF, LATS1, DNAJC3, DNAL1, FKBP1A, PRPF18, MBTPS2, DIRAS3, PDCD6IP, ARL5A, MEF2A, ETV6, CD48, PDAP1, ANKRD52, ANKRD50, ADAMTS5, ZIC2, RPE65, AK9, PAN3, TADA1, B4GALT1, SEMA3B, BPTF, GOLGA6C, COX15, NR6A1, COL6A3, UNC5A, TMEM144, ARNT2, SBNO1, DPP10, ZNF99, ARIH2, OTULIN, ILF3, SLC4A10, TAF1A, CCT8L2, CDK17, SLC66A2, TMF1, CXCL9, ZNF700, MLF1, LIF, RAI1, PRLR, ITGA2, PCDHA8, NOTCH4, USP42, PRR20B, SLC25A37, ATXN1, UBE2B, GPR137C, CTTNBP2, ZNF268, LY75-CD302, MME, DYNC1LI2, CHD1, HK2, CCDC6, NPTXR, SPATS2L, UNC5D, SH3TC2, RGPD6, MTMR10, PAK4, PCDHA2, PHF2, LPCAT2, BTBD3, GDI1, MLEC, BCL9, ATP8B2, OOSP2, PIK3R1, TREML4, RABGEF1, KATNBL1, ADAMTS19, GOT2, ANKFY1, SOCS4, MAPK8, PCDHA3, GLS, CHL1, GOLGA6L4, KCNC2, GOLGA8A, ZNF594, PPIP5K2, STARD4, PCNP, DHX57, HYCC2, GPR88, SIX4, HECW2, MS4A1, CCNT2, DCAF12L1, ZFP36L2, HOXA1, MTURN, GALNT16, ARF3, KRAS, PRR20D, PLPPR4, AVL9, SNN, CFAP300, KPNB1, DCUN1D1, MAN2A1, ZFP82, FRYL, WWC3, PLEKHA8, C2orf69, KCNN3, MECP2, GAD2, CEP83, STRN, NKAIN2, PITPNB, GRB10, PRKCE, SLC22A15, ADARB1, KLLN, TMEM127, CA8, TMSB4Y, LMNTD1, HDIP1, SPOCK1, XRN1, CHMP2B, MED12L, TMEM33, KLHL42, ARL2BP, ARHGEF7, RFTN2, JAZF1, YWHAZ, CBX4, RAB1A, HEMGN, ZNF283, DENND4C, ZDHHC21, YAE1, MTX2, DGKI, SELENOI, EXD1, PCDH11Y, FRMD8, ZSCAN16, CRIM1, ASTN1, APBA1, ELAVL2, TRDN, MBNL2, MRPS16, NIPAL4, TNIK, ZMYND11, AKIRIN1
